Paper: PMC9138007
Source: Rummagene, which extracts columns of genes from supplementary tables. Genes are given as human symbols even where the study used another organism, and not in the table's order.

Column: animals-12-01305.nxml--HA
Caption: In **Table 3**  Hub genes identified by the various Bayesian network algorithms used in this studyRSMAXISG15PRODHMMD2SLC27A6ACTG2CKMT1DEPDC5BOLA
Genes (5): SEMA3E MMD2 SPDEF SLC13A5 ACTG2

Column: animals-12-01305.nxml--Unnamed_4
Caption: In **Table 3**  Hub genes identified by the various Bayesian network algorithms used in this studyRSMAXISG15PRODHMMD2SLC27A6ACTG2CKMT1DEPDC5BOLA
Genes (6): DGKI DAPL1 CSTB LPL TCN1 SEMA3E

Column: animals-12-01305.nxml--Unnamed_6
Caption: In **Table 3**  Hub genes identified by the various Bayesian network algorithms used in this studyRSMAXISG15PRODHMMD2SLC27A6ACTG2CKMT1DEPDC5BOLA
Genes (6): DKK1 SEMA3E CSTB DGKI DAPL1 LPL

Column: animals-12-01305.nxml--Unnamed_8
Caption: In **Table 3**  Hub genes identified by the various Bayesian network algorithms used in this studyRSMAXISG15PRODHMMD2SLC27A6ACTG2CKMT1DEPDC5BOLA
Genes (5): ACTG2 SLC13A5 SPDEF SEMA3E ISG15
